Paper: PMC3834344
Gene lists read by software from the paper's tables and supplementary files (Rummagene). Names were converted to human gene symbols, whatever the organism studied; row order is not kept.

Column: ijo-43-06-1855.nxml--Unnamed_3
Caption: chosen. A total of 29 genes were candidate miR-29a-regulated oncogenic genes in cervical SCC (**Table II**)  Candidate target genes regulated by miR-29aSymbolHSP47NASPCBX1E2F7MLF1RCC2RCOR1DNAJB2ITGA6GGCTWASF1MARK3ANKRD49AMMECR1MLXIPEIF2S2LASP1POLE3MRE11AUBE2HLAMC1ZFP91DGKDMESTTPM1TRAF4SRGAP2
Genes (27): AMMECR1, ANKRD49, CBX1, DGKD, DNAJB2, E2F7, EIF2S2, GGCT, ITGA6, LAMC1, LASP1, MARK3, MEST, MLF1, MLXIP, MRE11, NASP, POLE3, RCC2, RCOR1, SERPINH1, SRGAP2, TPM1, TRAF4, UBE2H, WASF1, ZFP91
